Paper: PMC5776746
Gene lists read by software from the paper's tables and supplementary files (Rummagene). Names were converted to human gene symbols, whatever the organism studied; row order is not kept.

Column: v1.xml-Table_7-Unnamed_0
Genes (5): ALK, SELPLG, TNFRSF8, NCAM1, BCL2
